Paper: PMC7186291
Gene lists read by software from the paper's tables and supplementary files (Rummagene). Names were converted to human gene symbols, whatever the organism studied; row order is not kept.

Column: 13568_2020_1009_MOESM2_ESM.docx-0-GeneSymbol
Caption: 474 were upregulated and downregulated respectively in syphilis combined with DM (fold change > **2**)  Additional file 2: Table S1. Top 30 aberrantly expressed genes in microarray analysis
Genes (29): FGA SEPTIN6 SLITRK2 PKD1 FGF5 PPP4R3B GLDC SEPTIN11 NAALAD2 SI CCDC77 SLC44A5 TIAM1 SLC14A2 DIO1 TMEM236 CD4 CHRNB1 MYH7 ASIP MGA EPHA8 CIT KLF5 FGG PPP1R12B MMP1 SPP1 ECT2
